Paper: PMC5025555 (part 18 of 25)
Source: Rummagene, which extracts columns of genes from supplementary tables. Genes are given as human symbols even where the study used another organism, and not in the table's order.

Column: 12864_2016_3077_MOESM2_ESM.xlsx-Sheet_S5-Unnamed_111
Genes (581): ABRA, ABT1, ACOD1, ADNP, ADNP2, AFF1, AFF4, AHR, AKNA, AKT1, ALK, ALX1, ALX4, ANKRD42, APBB1, APBB2, APEX1, ARHGEF2, ARID3B, ARID5A, ARID5B, ASH1L, ASPSCR1, ATF1, ATF3, ATF4, ATF7IP, ATG7, ATOH8, BACH1, BACH2, BARHL1, BATF3, BAZ2A, BCL10, BCL3, BCL6, BCLAF1, BCOR, BHLHE40, BHLHE41, BIRC2, BMAL1, BMPR1A, BNC2, BRD3, BTAF1, CAMK2A, CBL, CCND1, CCND3, CD36, CDCA4, CDK1, CDK5, CDKN2A, CDX1, CDYL, CEBPB, CEBPD, CERS2, CERS6, CFLAR, CHD4, CITED2, CITED4, CLOCK, CLU, CMKLR1, CNOT7, CREB3, CREB3L1, CREB3L2, CREB3L4, CREB5, CREBBP, CREBRF, CREM, CRY1, CRY2, CSRNP1, CTBP1, CTCF, CTDP1, CUX1, DBP, DBX1, DDR2, DDX3X, DHX9, DIDO1, DLX1, DLX2, DLX5, DMRT1, DOT1L, DYRK2, E2F1, E2F3, EBF2, EBF3, EEF1A1, EGR1, EGR3, ELF1, ELF2, ELK3, ELK4, EMX2, ENC1, ENO1, ENPP2, EPAS1, EPHA5, ERC1, ERCC2, ERCC4, ERG, ESR1, ETHE1, ETS1, ETS2, ETV1, ETV3, ETV6, FBXW7, FER, FLNA, FOS, FOSB, FOSL2, FOXC1, FOXD1, FOXD3, FOXJ2, FOXK1, FOXK2, FOXL1, FOXN2, FOXN3, FOXO1, FOXO3, FOXP1, FOXP2, FZD1, FZD4, GABPB1, GABPB2, GATAD2A, GBX2, GLI1, GLI3, GLI4, GLIS2, GLIS3, GPBP1, GPBP1L1, GPX3, GRHL3, GTF2A1, GTF2H1, GTF2H5, GTF2I, GTF2IRD1, HAND2, HCFC1, HDAC7, HDAC9, HES1, HES4, HEY1, HEYL, HHEX, HIC1, HIVEP1, HIVEP2, HIVEP3, HLX, HMBOX1, HMG20A, HMGA2, HMGB1, HMGB2, HMOX1, HNRNPK, HOXA1, HOXA2, HOXA3, HOXA4, HOXA9, HOXB1, HOXB2, HOXB4, HOXB7, HOXC4, HOXC9, HOXD10, HSF1, HTATSF1, HTT, ID1, ID2, ID3, IKBKB, IL6, IRAK2, IRF1, IRF7, IRX3, IRX5, IVNS1ABP, IWS1, JAK2, JDP2, JUN, JUNB, JUND, KAT2B, KAT5, KAT6A, KAT7, KAT8, KCTD1, KDM3A, KIRREL1, KIT, KLF10, KLF11, KLF12, KLF13, KLF14, KLF16, KLF2, KLF4, KLF6, KLF7, KLF9, KRAS, LBX2, LCOR, LDB1, LDB2, LIF, LMO2, LMO4, LMX1A, LMX1B, LZTFL1, LZTR1, LZTS1, MACROH2A1, MAD2L2, MAF, MAFB, MAFF, MAFG, MAFK, MAMSTR, MAP3K10, MAPK10, MAPK11, MAPK3, MAPK8, MAPKAPK3, MAX, MAZ, MDFIC, MECP2, MED14, MEF2C, MEF2D, MEIS1, MEIS2, MEOX2, MET, MGA, MID1, MLX, MMP14, MNT, MORF4L2, MRPL36, MRTFA, MSRB2, MSX2, MTA2, MTF2, MXI1, MYB, MYC, MYNN, MZF1, NAA15, NAB1, NACC2, NCOA6, NCOR1, NFATC1, NFATC2, NFATC3, NFATC4, NFE2L1, NFE2L3, NFIB, NFIC, NFIL3, NFIX, NFKB1, NFKB2, NFKBIA, NFKBID, NFKBIZ, NFX1, NFYA, NGF, NLK, NLRC5, NOCT, NOD1, NOD2, NPAS1, NPAS2, NPM1, NR1D1, NR1D2, NR2C1, NR2F1, NR2F2, NR2F6, NR3C1, NR4A1, NR4A2, NR4A3, NR6A1, NTRK1, OPTN, ORAI1, ORC6, OSR1, PARD6A, PATZ1, PAX6, PBX3, PCBD1, PCGF2, PDGFC, PDLIM1, PEG3, PER1, PER2, PFDN4, PHC2, PHF1, PHF20, PHTF2, PIM1, PITX1, PITX3, PLPP3, PMF1, POGZ, PPARA, PPARD, PPP1R13L, PRCC, PRDM1, PRDM14, PRKAA1, PRKCA, PRKD2, PRMT2, PRRX1, PRRX2, PTCH1, PTEN, PTGIS, PTHLH, PTTG1, PTTG1IP, RAB23, RAD23B, RAF1, RARA, RARG, RB1, RBBP8, RBFOX2, RBPJ, RCOR1, REL, RELA, RELB, RELT, RERE, REST, RFX1, RFX8, RGCC, RIPK1, RIPK2, RNF31, RNF4, RORA, RREB1, SDCBP, SFRP4, SGK1, SIK1, SIM1, SIRT1, SIX1, SIX2, SIX5, SKI, SKOR1, SLC2A4RG, SMAD4, SMAD5, SMAD6, SMAD7, SNAI1, SNAI2, SNAPC1, SNAPC2, SOX11, SOX12, SOX4, SOX9, SP1, SP100, SP2, SP3, SP7, SPEN, SPHK1, SPOP, SRCAP, SREBF1, SRF, SRI, STAT3, STAT4, STAT5B, STAT6, STING1, STK4, SUB1, SUPT3H, SUPT4H1, SUPT6H, TAB2, TACC1, TADA2B, TAF10, TAF1C, TAF4, TAF6L, TARDBP, TAX1BP1, TBK1, TBL1X, TBPL1, TBPL2, TBX15, TBX2, TBX3, TCEA2, TCF21, TCF25, TCF3, TCF4, TCF7L2, TEAD1, TEAD2, TEAD3, TEF, TFAM, TFAP2A, TFAP4, TFB1M, TFCP2, TFE3, TGFB1, TGFBR3, TGIF1, TGIF2, THBS1, TICAM1, TLE1, TLR4, TLR9, TNFAIP3, TNFSF18, TONSL, TP63, TRAF2, TRAF3, TRERF1, TRIB1, TRIB2, TRIM22, TRIM25, TRIM31, TRIM32, TRIM34, TRIM38, TRIM62, TRIM8, TRRAP, TSC22D1, TSC22D2, TSC22D3, TTC8, TULP4, TWIST2, UBC, UBE2V1, UBP1, UBR5, UBTF, USF2, VEGFA, VEZF1, WNT10B, WNT2, WNT5A, WWP2, WWTR1, XBP1, XRCC6, YAP1, YBX1, YEATS4, YWHAZ, YY1, ZBTB1, ZBTB17, ZBTB20, ZBTB35, ZBTB38, ZC3H12A, ZEB2, ZFHX3, ZFHX4, ZFP36L1, ZFP36L2, ZFPM1, ZFPM2, ZHX2, ZKSCAN5, ZMYM2, ZMYND8, ZNF146, ZNF165, ZNF217, ZNF219, ZNF225, ZNF24, ZNF267, ZNF274, ZNF281, ZNF302, ZNF320, ZNF367, ZNF384, ZNF396, ZNF398, ZNF436, ZNF438, ZNF496, ZNF521, ZNF621, ZNF622, ZNF623, ZNF628, ZNF639, ZNF641, ZNF668, ZNF696, ZNF83, ZSCAN22

Column: 12864_2016_3077_MOESM2_ESM.xlsx-Sheet_S5-Unnamed_112
Genes (843): ABT1, ADAM8, ADNP, ADNP2, AEBP1, AFF1, AFF4, AHRR, AKT1, ALK, ALX3, ALX4, AMH, ANKRD30B, ANKRD42, APBB1, APBB2, APEX1, AR, ARHGEF2, ARID3A, ARID3B, ARID4A, ARID5A, ARID5B, ARL6IP4, ARNT2, ARRB1, ARX, ASCL2, ASH1L, ASPSCR1, ATF1, ATF3, ATF4, ATF7IP, ATOH7, ATOH8, BACH1, BACH2, BARHL1, BARHL2, BARX1, BATF3, BAZ1B, BAZ2A, BBX, BCL11B, BCL3, BCL6, BCLAF1, BCOR, BHLHE22, BHLHE40, BMAL1, BMPR1A, BNC1, BNC2, BPTF, BRD3, BRF2, BSX, CAMK1, CAMK1D, CASZ1, CAVIN1, CBL, CBX5, CC2D1B, CCND1, CCND2, CCND3, CD19, CD34, CDCA4, CDCA7, CDCA7L, CDH1, CDK5, CDK9, CDKN2A, CDX2, CDYL, CEBPA, CEBPB, CEBPD, CENPF, CERS2, CFLAR, CHD4, CIRSR, CITED2, CLOCK, CMIP, CNOT7, CNOT8, CREB1, CREB3, CREB3L1, CREB3L4, CREB5, CREBBP, CREBRF, CREM, CRTC1, CRTC3, CRY1, CSF3, CSNK2A2, CSRNP1, CTBP1, CTDP1, CTNNB1, CUX1, CUX2, CYLD, DAB2IP, DACT1, DAP, DBP, DBX1, DDX3X, DEAF1, DGKQ, DIDO1, DLX1, DLX2, DLX4, DLX5, DMBX1, DMRT1, DMRT2, DMRT3, DMRTA1, DMRTA2, DPF1, DRGX, DYNC2I1, DYRK2, E2F1, E2F3, E2F5, E2F7, EBF1, EBF2, EBF3, EBF4, EDEM2, EEF1A1, EGLN1, EGR1, EGR3, EGR4, ELF1, ELF2, ELF3, ELF4, ELK3, ELK4, ELOA, EMX1, EMX2, EN1, EN2, ENO1, EOMES, EP300, EPAS1, EPHA5, ERCC2, ERCC4, ERG, ESR1, ESR2, ESRRA, ESRRB, ETHE1, ETS1, ETS2, ETV2, ETV3L, ETV4, ETV6, EVX1, EVX2, EYA2, EYA3, FHL2, FLNA, FOS, FOSB, FOSL1, FOSL2, FOXA2, FOXB2, FOXC1, FOXC2, FOXD1, FOXD2, FOXD3, FOXE1, FOXE3, FOXF1, FOXF2, FOXG1, FOXJ2, FOXJ3, FOXK2, FOXL1, FOXL2, FOXN3, FOXO1, FOXO3, FOXO6, FOXP1, FOXP2, FOXP4, FOXQ1, FOXS1, FZD1, FZD2, GAS6, GATA2, GATA3, GATA6, GATAD2A, GBX1, GFI1, GFI1B, GLI1, GLI2, GLI3, GLI4, GLIS2, GLIS3, GPBP1L1, GPX3, GREM1, GSK3B, GSX1, GSX2, GTF2H1, GTF2H5, GTF2I, GTF2IRD1, GTF3C1, HAND1, HAND2, HCFC1, HDAC11, HDAC5, HDAC7, HES1, HES2, HES3, HES4, HES6, HES7, HEY1, HEY2, HEYL, HHEX, HIC1, HIPK2, HIVEP1, HIVEP2, HIVEP3, HLX, HMGA1, HMGA2, HMGB1, HMGB2, HMOX1, HMX1, HMX3, HNF1B, HOXA1, HOXA11, HOXA2, HOXA3, HOXA4, HOXA9, HOXB2, HOXB4, HOXB7, HOXC12, HOXC4, HOXD1, HOXD10, HOXD3, HOXD4, HOXD9, HR, HSF1, HTT, ID1, ID2, ID3, IKBKB, IKZF1, IKZF4, IL10, INSM1, IRAK1, IRAK2, IRAK3, IRF1, IRF2, IRF4, IRF7, IRX1, IRX2, IRX3, IRX4, IRX5, IRX6, ISL1, ISL2, IVNS1ABP, IWS1, JAZF1, JDP2, JMY, JUN, JUNB, JUND, KAT2A, KAT2B, KAT5, KAT6A, KAT6B, KCTD1, KCTD15, KDM5A, KDM5B, KIF7, KIRREL1, KIT, KLF10, KLF11, KLF12, KLF13, KLF14, KLF15, KLF16, KLF2, KLF3, KLF4, KLF5, KLF6, KLF9, L3MBTL1, L3MBTL4, LBX1, LBX2, LCOR, LDB1, LEF1, LHX1, LHX2, LHX3, LHX4, LHX6, LHX9, LITAF, LMO2, LMO4, LMX1A, LMX1B, LRP8, LZTR1, LZTS1, MACROH2A1, MAD2L2, MAF, MAFA, MAFB, MAFF, MAFG, MAFK, MALT1, MAMSTR, MAP3K10, MAP3K13, MAP3K7, MAPK11, MAPK14, MAPK7, MAPK8, MAVS, MAZ, MBD1, MECOM, MECP2, MED13, MED14, MED24, MEF2C, MEF2D, MEIS1, MEIS2, MEIS3, MET, METTL21A, MLX, MLXIPL, MMP14, MNT, MNX1, MRPL36, MSL3, MSX1, MSX2, MTA1, MTA3, MTDH, MXI1, MYB, MYBL2, MYC, MYOD1, MYT1, NAB1, NAB2, NACC2, NCOA1, NCOA6, NDN, NEUROD1, NEUROD2, NEUROG2, NFAT5, NFATC1, NFATC2, NFATC3, NFATC4, NFE2L3, NFIA, NFIB, NFIC, NFIL3, NFIX, NFKB1, NFKBIA, NFKBID, NFKBIE, NFX1, NFYA, NKX1-1, NKX1-2, NKX2-2, NKX2-3, NKX2-4, NKX2-5, NKX2-8, NKX3-1, NKX3-2, NKX6-1, NKX6-2, NKX6-3, NLK, NOBOX, NOCT, NOD2, NOTCH1, NPAS1, NPAS2, NR1D1, NR1H2, NR2C1, NR2E1, NR2F1, NR2F2, NR2F6, NR3C1, NR3C2, NR4A1, NR4A2, NR4A3, NR5A1, NR5A2, NR6A1, NRF1, NTHL1, NTRK1, OCA2, OLIG1, OLIG2, OLIG3, ONECUT1, ONECUT2, ONECUT3, ORAI1, OSR1, OTP, OTX1, OTX2, OVOL1, OVOL2, PAX2, PAX3, PAX5, PAX6, PAX7, PAX8, PBX1, PBX3, PCBD1, PDGFC, PDX1, PEG3, PELI1, PELP1, PER2, PGR, PHC2, PHF1, PHF20, PHOX2A, PHOX2B, PHTF2, PIM1, PITX1, PITX2, PKHD1, PKNOX1, PKNOX2, PLAGL1, PMF1, POGZ, POLR1G, POLR2E, POU2F2, POU2F3, POU3F1, POU3F2, POU3F3, POU4F1, POU4F2, POU4F3, POU6F1, PPARA, PPARD, PPARGC1B, PPP1R13L, PRCC, PRDM1, PRDM16, PRDM2, PRKAA1, PRKCA, PRKCB, PRKCD, PRKCE, PRKD2, PRMT2, PRNP, PROX1, PRRX1, PRRX2, PTCH1, PTEN, PTF1A, PTGER3, PTGIS, PTHLH, PTTG1, PURA, PYDC1, RAF1, RARA, RASSF1, RAX, RB1, RBFOX2, RCAN1, RCOR1, RCOR2, RELA, RELB, RELT, RERE, REST, REXO4, RFX1, RFX4, RFX8, RIPK1, RIPK4, RNF19A, RPS6KA1, RPS6KA4, RREB1, RUNX3, RXRA, SALL1, SALL3, SALL4, SATB2, SCARF1, SCGB3A1, SCMH1, SCML1, SCML2, SCRT1, SETD6, SF1, SFRP5, SHH, SIAH1, SIK1, SIM1, SIM2, SIN3A, SIRT1, SIX1, SIX2, SIX3, SIX5, SIX6, SKI, SKOR1, SLC2A4RG, SMAD1, SMAD3, SMAD4, SMAD6, SMAD7, SMAD9, SMO, SNAI1, SNAI2, SNAI3, SNAPC1, SNAPC2, SOST, SOX1, SOX10, SOX11, SOX12, SOX13, SOX15, SOX17, SOX2, SOX21, SOX3, SOX30, SOX4, SOX9, SP100, SP3, SP4, SP5, SP7, SP8, SPEN, SPZ1, SRCAP, SREBF1, SRF, SRI, STAT5A, STAT6, SUB1, SUPT3H, SUPT4H1, SUPT6H, TAB3, TACC1, TACC3, TADA2A, TAF4, TAF6L, TAF7L, TAL1, TARDBP, TBK1, TBL1X, TBPL1, TBR1, TBX1, TBX15, TBX18, TBX2, TBX20, TBX3, TBX4, TCEA2, TCF15, TCF20, TCF21, TCF24, TCF25, TCF3, TCF7L2, TEAD1, TEAD2, TEAD3, TEAD4, TEF, TFAP2A, TFAP2B, TFAP2C, TFAP2D, TFAP2E, TFAP4, TFCP2L1, TFE3, TFEB, TGFB1, TGIF1, TGIF2, THBS1, THRB, TICAM1, TLE1, TLE4, TLR4, TLR9, TLX3, TNFAIP3, TNFRSF10A, TNFSF11, TONSL, TP73, TRAF1, TRAF2, TRAF3, TRAF5, TRAF6, TRERF1, TRIB1, TRIB2, TRIM25, TRIM28, TRIM38, TRIM62, TRIM8, TRPS1, TSC22D1, TSC22D2, TSC22D3, TSHZ1, TSHZ3, TTC8, TULP4, TWIST1, TWIST2, UBC, UBE2I, UBE2V1, UBP1, UBTF, UNCX, URI1, USF2, USP7, UTF1, VAX1, VAX2, VEGFA, VEZF1, VSX2, WDR11, WNT1, WNT16, WNT2, WNT3A, WNT5A, WT1, WWP2, WWTR1, XBP1, XRCC5, XRCC6, YAF2, YAP1, YBX1, YEATS4, YWHAZ, YY1, ZBTB1, ZBTB16, ZBTB17, ZBTB20, ZBTB35, ZBTB38, ZC3H12A, ZEB2, ZFHX3, ZFHX4, ZFP28, ZFP36L1, ZFP36L2, ZFP37, ZFP42, ZFP82, ZFPM1, ZFPM2, ZGPAT, ZHX2, ZHX3, ZIC2, ZIC3, ZIC5, ZKSCAN5, ZNF12, ZNF148, ZNF217, ZNF225, ZNF23, ZNF263, ZNF274, ZNF280D, ZNF292, ZNF311, ZNF367, ZNF384, ZNF396, ZNF398, ZNF423, ZNF438, ZNF444, ZNF446, ZNF449, ZNF467, ZNF496, ZNF518B, ZNF521, ZNF565, ZNF576, ZNF605, ZNF623, ZNF629, ZNF639, ZNF668, ZNF696, ZNF699, ZNF7, ZNF711, ZNF75D, ZNF782, ZNF836

Column: 12864_2016_3077_MOESM2_ESM.xlsx-Sheet_S5-Unnamed_113
Genes (522): ABT1, ADAM8, ADNP, ADNP2, AHR, AIM2, AIP, AKNA, AKT1, ANKRD42, APBB2, APEX1, ARHGEF2, ARID3A, ARID4A, ARID5A, ARID5B, ARL6IP4, ARRB1, ARRB2, ASCL1, ASCL2, ASPSCR1, ATF1, ATF4, ATF7IP, ATG7, BACH1, BACH2, BARX1, BAZ1B, BAZ2A, BCL3, BCLAF1, BCOR, BHLHE40, BHLHE41, BMP7, BMPR1A, BNC2, BRD3, BTAF1, BTG2, CARD11, CARD8, CASZ1, CBFA2T3, CBFB, CCNA1, CCND1, CCND2, CCND3, CD19, CD40, CDCA4, CDCA7, CDCA7L, CDK5, CDK9, CDYL, CEBPA, CEBPB, CEBPD, CEBPE, CERS3, CERS4, CERS6, CFLAR, CHD4, CIITA, CITED2, CMIP, CMKLR1, CNOT7, COMMD7, CREB1, CREB3L1, CREB3L2, CREB3L4, CREB5, CREBBP, CREBRF, CREM, CRY1, CSRNP1, CTBP1, CTDP1, CTNNB1, CTNNBIP1, CUX1, CYTL1, DACH1, DBP, DDX3X, DLX1, DLX2, DMRT1, DROSHA, DYRK2, E2F1, E2F3, E2F8, EBF3, EEF1A1, EEF1AKMT3, EGR1, EGR3, ELF2, ELF4, ELOA, ENO1, EPAS1, ERCC4, ESRRA, ETS1, ETV4, ETV6, EYA3, EZH2, FLNA, FOS, FOSB, FOSL2, FOXC1, FOXF1, FOXJ2, FOXK2, FOXN2, FOXN4, FOXO3, FOXP1, FOXP4, FOXS1, FUBP1, GABPB1, GAS7, GATAD2A, GATAD2B, GCFC2, GFI1, GFI1B, GLI1, GLIS2, GLIS3, GPBP1, GPBP1L1, GSK3B, GTF2A1, GTF2H1, GTF2H5, GTF2I, GTF3A, GTF3C1, GTF3C5, HCFC1, HDAC7, HES1, HES6, HEY1, HHEX, HIC1, HIPK1, HIPK2, HIVEP1, HIVEP2, HLX, HMG20A, HMGA1, HMGA2, HMGB1, HMGB2, HMOX1, HMX1, HNF1B, HOXA1, HOXA11, HOXA4, HOXC5, HOXC9, HOXD13, HRAS, HTT, ICAM1, ID2, IFI16, IKBKB, IKZF1, IRAK1, IRAK3, IRF1, IRF4, IRF5, IRF7, IRF8, IRX3, IRX5, ISL2, IVNS1ABP, IWS1, JAZF1, JMY, JUN, JUNB, JUND, JUP, KAT2B, KAT5, KAT6B, KCTD1, KDM3A, KDM5A, KDM5B, KLF10, KLF11, KLF13, KLF14, KLF16, KLF3, KLF6, KLF7, KLF9, KRAS, LBX2, LCOR, LDB1, LHX4, LIF, LITAF, LMO2, LMO4, LMX1B, LRP8, MAFB, MAFF, MAFG, MAFK, MALT1, MAMSTR, MAPK11, MAPK7, MAPK9, MAPKAPK3, MAX, MAZ, MBTPS1, MDM2, MED13, MED24, MED25, MEF2C, MEF2D, MEIS1, MEIS2, MEIS3, METTL21A, MGA, MLX, MMP14, MNAT1, MNT, MRPL36, MSX2, MTA1, MTA3, MTDH, MTF2, MTPN, MXI1, MYB, MYBL2, MYC, MYNN, MZF1, NAA15, NAB2, NACC2, NCOA1, NCOA6, NFAM1, NFAT5, NFATC3, NFE2L3, NFIC, NFIL3, NFKB1, NFKB2, NFKBIA, NFKBIE, NFKBIZ, NHLH2, NKX2-3, NKX2-6, NKX3-2, NLRC5, NLRP3, NOCT, NOD1, NOD2, NPM1, NR1D1, NR1D2, NR2C1, NR2F1, NR2F2, NR3C1, NR4A2, NR4A3, NR5A2, NR6A1, NRF1, NTRK1, OLIG1, OPTN, ORAI1, ORAI3, OSR1, PARP1, PATZ1, PAX3, PBX4, PER1, PER2, PHF20, PHTF1, PIAS4, PKNOX1, POGZ, PPARA, PPARD, PPARG, PPARGC1B, PPP1R13L, PRCC, PRDM1, PRKCA, PRKCB, PRKCD, PRKCE, PRKCQ, PRKD2, PRMT2, PSMA6, PSMC5, PTCH1, PTEN, PTGIS, PTTG1, PTTG1IP, PUS1, RAD23B, RARA, RASSF1, RBBP8, RBL1, RBPJ, RCOR1, RCOR2, REL, RELT, REST, RFX3, RFX8, RIPK1, RIPK2, RLIM, RNF4, RPS27A, RPS6KA1, RREB1, RUNX3, RXRA, SALL1, SATB2, SCMH1, SCRT2, SF1, SGK1, SIAH1, SIK1, SIN3A, SIRT1, SIVA1, SIX2, SIX3, SIX5, SKOR1, SLC2A4RG, SMAD2, SMAD6, SMAD7, SNAI3, SOX12, SOX4, SP100, SP3, SP4, SP5, SPEN, SPIB, SRCAP, SREBF1, SREBF2, SRF, STAT3, STAT5B, STK4, SUB1, SUMO1, SUPT3H, TACC3, TAF4, TAX1BP1, TBK1, TBL1X, TCF20, TCF24, TCF25, TCF3, TCF7L2, TEAD3, TFAP2A, TFAP2C, TFAP4, TFB1M, TFCP2L1, TFEB, TGIF1, TLE4, TLR4, TLR9, TNF, TNFAIP3, TNFRSF11A, TNFRSF4, TNFSF13B, TNFSF4, TRAF3, TRAF6, TRERF1, TRIB1, TRIM13, TRIM25, TRIM26, TRIM27, TRIM32, TRIM38, TRIM52, TRIM8, TSC22D1, TSC22D2, TSC22D3, TSC22D4, TSHZ1, TSHZ3, TUT4, TWIST1, TXK, TXN, UBC, UBE2I, UBR5, UBTF, UBXN7, UNCX, URI1, USP7, VAV1, VEGFA, VEZF1, WT1, WWOX, WWP2, XBP1, XRCC5, YBX1, YEATS4, YWHAZ, YY1, ZBTB16, ZBTB25, ZBTB35, ZBTB4, ZBTB48, ZC3H12A, ZEB2, ZFAT, ZFP36L1, ZFP36L2, ZFPM1, ZHX2, ZIC2, ZIC5, ZKSCAN3, ZKSCAN4, ZKSCAN5, ZMYM2, ZMYND8, ZNF202, ZNF213, ZNF217, ZNF263, ZNF274, ZNF281, ZNF302, ZNF311, ZNF367, ZNF384, ZNF397, ZNF398, ZNF423, ZNF436, ZNF438, ZNF449, ZNF467, ZNF496, ZNF665, ZNF789, ZNF808, ZNF90, ZSCAN2, ZSCAN23, ZXDC

Column: 12864_2016_3077_MOESM2_ESM.xlsx-Sheet_S5-Unnamed_114
Genes (592): ABRA, ABT1, ADAM8, ADD1, ADNP, ADNP2, AEBP1, AFF1, AFF4, AHR, AHRR, AIM2, AKNA, ALX1, ANXA3, APBB1, APBB2, AR, ARHGAP35, ARHGEF2, ARID3A, ARID5B, ARNT2, ATF3, ATF7IP, ATOH8, BACH1, BACH2, BATF3, BAZ2A, BCL10, BCL3, BCL6, BCLAF1, BCOR, BHLHE40, BHLHE41, BIRC2, BMAL1, BMP7, BMPR1A, BNC2, BPTF, BRD3, BTG2, CAMK1D, CBX5, CCND1, CCND2, CCND3, CCNH, CD34, CDCA4, CDK3, CDK5, CDKN2A, CDYL, CEBPB, CEBPD, CERS5, CFLAR, CITED2, CITED4, CLU, CMIP, CNOT7, CREB3, CREB3L1, CREB3L2, CREB3L4, CREB5, CREBBP, CREBRF, CREBZF, CREM, CRTC1, CRTC3, CRY1, CRY2, CSRNP1, CTBP1, CTCF, CTDP1, CTNNB1, CUX1, DAB2IP, DACT1, DAP, DBP, DBX1, DDX3X, DEDD2, DHX9, DLX2, DOT1L, DROSHA, DYRK2, E2F3, E2F7, EBF1, EDA2R, EEF1A1, EGR1, EGR3, ELF1, ELF2, ELK1, ELK3, ELK4, ELOA, EN1, ENO1, ENPP2, EPAS1, EPHA5, ERCC4, ETS1, ETS2, ETV1, ETV3L, ETV4, ETV6, EYA3, FLNA, FOS, FOSB, FOSL2, FOXD1, FOXE1, FOXF1, FOXG1, FOXJ2, FOXJ3, FOXK1, FOXK2, FOXL1, FOXN2, FOXO1, FOXO3, FOXO6, FOXP1, FOXP4, FOXS1, FZD1, FZD2, FZD4, FZD6, GABPB1, GAS6, GATA2, GATA6, GATAD2A, GBX2, GFI1, GLI2, GLI3, GLI4, GLIS2, GLIS3, GPBP1, GPBP1L1, GPX3, GREM1, GRHL1, GTF2A1, GTF2B, GTF2F2, GTF2H1, GTF2H5, GTF2IRD1, GTF3A, GTF3C1, HAND2, HCFC1, HDAC2, HDAC4, HDAC7, HDAC9, HES1, HES4, HEY1, HIC1, HIPK2, HIVEP1, HIVEP2, HIVEP3, HLF, HMG20A, HMGA1, HMGA2, HMGB1, HMOX1, HNRNPD, HNRNPK, HOPX, HOXA2, HOXA4, HOXB1, HOXB2, HOXB4, HOXD4, HSF1, HTT, ID1, ID2, ID3, IKBKB, IL1B, IL6, IRAG1, IRF1, IRF2, IRX1, IRX3, IRX5, IVNS1ABP, IWS1, JAK2, JUN, JUNB, JUND, JUP, KAT2B, KAT5, KAT6A, KAT6B, KCTD1, KDM3A, KIRREL1, KLF10, KLF11, KLF12, KLF13, KLF14, KLF2, KLF3, KLF4, KLF6, KLF7, KLF9, KRAS, LBX2, LCOR, LDB1, LDB2, LEF1, LIF, LMO4, LRP8, LZTFL1, LZTR1, LZTS1, MACROH2A1, MAF, MAFB, MAFF, MAFK, MALT1, MAP3K13, MAP3K7, MAPK10, MAPK11, MAPK8, MAVS, MAX, MAZ, MDFI, MDFIC, MECOM, MECP2, MED14, MEF2A, MEF2C, MEF2D, MEIS1, MEIS2, MESP2, MET, MGA, MID1, MITF, MKKS, MLX, MMP14, MNT, MORF4L2, MRTFA, MSC, MSRB2, MSX2, MTDH, MXI1, MYBL2, MYC, MYNN, MYOCD, MZF1, NAA15, NAB1, NACC2, NCOA6, NCOR1, NF1, NFATC1, NFATC2, NFATC3, NFATC4, NFE2L1, NFE2L3, NFIA, NFIB, NFIC, NFIL3, NFIX, NFKB1, NFKB2, NFKBIA, NFKBID, NFX1, NFYA, NFYC, NGF, NKX2-6, NKX6-3, NLRC5, NOCT, NOD1, NOTCH2, NPAS1, NPAS2, NPM1, NR1D1, NR2C1, NR2F1, NR2F2, NR3C1, NR4A1, NR4A2, NR4A3, NR5A2, NR6A1, NTRK1, ORAI1, OSR1, PARD6A, PATZ1, PAX6, PAX8, PBX3, PCGF2, PDGFC, PDLIM1, PELI1, PER1, PER2, PFDN1, PFDN4, PHC2, PHF20, PIAS1, PIM1, PITX1, PITX2, PITX3, PKD1, PKNOX1, PKNOX2, PLPP3, PMF1, POU2F1, POU3F1, POU3F2, POU3F3, POU5F1B, PPARA, PPARD, PPP1R13L, PRCC, PRDM1, PRDM16, PRDM2, PRKAA1, PRKCA, PRKCH, PRKD2, PRMT2, PRNP, PTCH1, PTEN, PTGIS, PTHLH, PTTG1, PTTG1IP, RAB23, RARA, RB1CC1, RBBP8, RBFOX2, RBPJ, RCAN1, RCOR1, REL, RELA, RELB, RERE, REST, RFX5, RFX8, RGCC, RIPK1, RIPK4, RLIM, RORA, RREB1, RUNX2, RUNX3, RXRA, SALL1, SALL3, SATB2, SCARF1, SCML1, SDCBP, SF1, SFRP4, SGK1, SHOX2, SIAH1, SIK1, SIM1, SIM2, SIN3A, SIRT1, SIVA1, SIX2, SIX3, SIX5, SKOR1, SMAD2, SMAD3, SMAD5, SMAD6, SMAD7, SMARCB1, SNAI1, SNAI2, SNAI3, SNAPC2, SND1, SOX11, SOX12, SOX2, SOX4, SOX8, SOX9, SP2, SP3, SPOP, SRCAP, SREBF1, SRF, STAT3, STAT5A, STAT5B, STAT6, STK4, SUB1, SUPT3H, SUPT4H1, TAB2, TAB3, TACC1, TAF10, TAF12, TAF1B, TAF4, TAF6L, TAX1BP1, TBK1, TBL1X, TBX18, TBX2, TBX3, TBX4, TCEA2, TCF20, TCF25, TCF4, TCF7L2, TEAD1, TEAD2, TEAD3, TEAD4, TEF, TFAM, TFAP4, TFB1M, TFCP2, TGFB1, TGFBR3, TGIF1, TGIF2, THBS1, THRB, TICAM1, TLE1, TLE4, TLR4, TLR9, TNFRSF11A, TNFSF18, TNFSF4, TRAF1, TRAF2, TRAF3, TRAF5, TRAF6, TRERF1, TRIB1, TRIB2, TRIM22, TRIM25, TRIM27, TRIM62, TRIM8, TRPS1, TSC22D1, TSC22D2, TSC22D3, TSHZ2, TSHZ3, TTC8, TULP4, TUT4, TWIST1, UBC, UBE2V1, UBP1, UBTF, USF2, VDR, WNT5A, XCL1, YAF2, YAP1, YBX1, YEATS4, YWHAZ, YY1, ZBTB1, ZBTB17, ZBTB20, ZBTB35, ZBTB38, ZBTB4, ZC3H12A, ZEB2, ZFHX3, ZFHX4, ZFP36L1, ZFP36L2, ZFP82, ZFPM1, ZFPM2, ZHX2, ZKSCAN3, ZKSCAN5, ZMYND8, ZNF146, ZNF213, ZNF217, ZNF225, ZNF24, ZNF274, ZNF280D, ZNF384, ZNF398, ZNF423, ZNF436, ZNF438, ZNF496, ZNF518B, ZNF521, ZNF573, ZNF622, ZNF628, ZNF668, ZNF696, ZNF789, ZNF808, ZNF83, ZSCAN22

Column: 12864_2016_3077_MOESM2_ESM.xlsx-Sheet_S5-Unnamed_115
Genes (366): ABRA, ABT1, ADAM8, ADNP, ADNP2, AFF1, AGTR2, AHR, AKNA, ALX1, ANKRD42, ANXA3, APEX1, ARHGEF2, ARID3A, ARID3B, ARID5A, ARID5B, ATF1, ATF4, BAZ2A, BCL10, BCL3, BCL6, BCOR, BHLHE40, BHLHE41, BMAL1, BPTF, BRD3, CAMK1D, CAMK1G, CCND2, CCND3, CD19, CDCA4, CDH1, CDK5, CDK9, CDYL, CEBPA, CEBPB, CEBPD, CFLAR, CHD4, CITED2, CITED4, CLOCK, CMIP, CNOT7, CNOT8, CREB3L1, CREB5, CREBBP, CREBRF, CREM, CRY1, CSRNP1, CTCF, CTDP1, CUX1, DAB2IP, DBP, DBX1, DDX3X, DEAF1, DHX9, DLX2, DYRK2, E2F3, E2F5, EEF1A1, EGR1, EGR3, ELF2, ELF3, ELF4, ELK3, ELK4, ENO1, EPAS1, ERCC4, ESRRA, ETS1, ETS2, ETV1, ETV2, ETV6, FER, FLNA, FOS, FOSB, FOSL1, FOSL2, FOXJ2, FOXJ3, FOXK2, FOXL1, FOXN2, FOXO3, FOXP1, FOXQ1, GABPB1, GATAD2A, GCM1, GLI1, GLI4, GPBP1, GPBP1L1, GRHL3, GSK3B, GTF2A1, GTF2H5, GTF3C1, HBP1, HCFC1, HDAC11, HDAC7, HDAC9, HES1, HES2, HES4, HEY1, HIC1, HIVEP1, HIVEP2, HMGA1, HMGA2, HMGB1, HMOX1, HNRNPK, HOXB1, HOXB7, ID1, ID2, ID3, IKBKB, IL1B, IL33, IRF1, IRF5, IRF7, ISL1, ISL2, IVNS1ABP, IWS1, JUN, JUNB, JUND, JUP, KAT2B, KAT5, KAT6A, KAT8, KCTD1, KLF10, KLF13, KLF14, KLF16, KLF3, KLF4, KLF5, KLF6, KLF9, LBX2, LCOR, LMO4, MAF, MAFF, MAFK, MALT1, MAP3K10, MAP3K13, MAPK10, MAPK11, MAPK8, MAZ, MBD1, MECP2, MED13, MED24, MED30, MEF2D, MEIS2, MET, MLX, MNT, MRPL36, MRTFA, MSL3, MSRB2, MSX2, MTA2, MTDH, MXI1, MYC, MYNN, NCOA6, NFAT5, NFATC1, NFATC4, NFE2L1, NFE2L3, NFIA, NFIC, NFIL3, NFKB1, NFKB2, NFKBIA, NFX1, NFYA, NLK, NPAS1, NPAS2, NR1D1, NR1D2, NR1H2, NR2C1, NR2F6, NR3C1, NR4A2, NR4A3, NR6A1, ORAI1, OVOL1, PCGF2, PELI1, PER1, PER2, PFDN1, PHF20, PHF5A, PIAS1, PITX1, PLAGL2, PLPP3, POLR1G, POU5F1B, PPARGC1B, PRCC, PRDM1, PRKCD, PRKD2, PRMT2, PSMA6, PTCH1, PTHLH, RARG, RBBP8, RBFOX2, RBL1, RBPJ, RCOR1, REL, RELB, RERE, RFX1, RFX5, RFX8, RGCC, RIPK1, RIPK4, RNF19A, RORC, RPS6KA4, RREB1, RUNX3, RXRA, SATB2, SCARF1, SETD6, SIK1, SIM1, SIN3A, SIRT1, SIX5, SKOR1, SMAD6, SMAD7, SNAI2, SNAI3, SOX12, SP1, SP2, SP3, SPEN, SPOPL, SRCAP, SREBF1, STAT5B, STAT6, STK4, STRN3, SUB1, SUPT3H, TADA2A, TAF12, TAF1C, TAF6L, TBPL2, TCF25, TCF3, TCF7L2, TCFL5, TEAD1, TEAD3, TEF, TFAP2A, TFAP4, TFB1M, TFEB, TGFB1, TGIF1, THBS1, THRB, TNFAIP3, TNFRSF11A, TONSL, TP63, TRAF2, TRIB1, TRIM25, TRIM31, TRIM32, TRIM38, TRIM62, TRIM8, TSC22D2, TSHZ2, TUT4, UBC, UBTF, URI1, USF2, VAV1, VEGFA, VEZF1, WNT5A, YEATS4, YWHAZ, YY1, ZBTB25, ZBTB38, ZBTB4, ZBTB48, ZC3H12A, ZFHX3, ZFP36L1, ZFP36L2, ZKSCAN5, ZMYND8, ZNF217, ZNF219, ZNF225, ZNF274, ZNF311, ZNF367, ZNF398, ZNF438, ZNF628, ZNF668, ZNF696, ZNF770, ZRANB2, ZSCAN22, ZSCAN4

Column: 12864_2016_3077_MOESM2_ESM.xlsx-Sheet_S5-Unnamed_116
Genes (623): ABRA, ABT1, ADAM8, ADNP, ADNP2, AEBP1, AFF1, AFF4, AHR, AHRR, AKNA, ALX4, ANKRD42, ANXA3, APBB2, AR, ARHGEF2, ARID3A, ARID3B, ARID5B, ARRB1, ARRB2, ASPSCR1, ATF3, ATF4, ATF7IP, ATG7, BACH1, BACH2, BATF3, BAZ1B, BAZ2A, BCL10, BCL11B, BCL3, BCL6, BCLAF1, BCOR, BHLHE40, BHLHE41, BMAL1, BMP7, BMPR1A, BNC1, BNC2, BRD3, BRF2, BTAF1, BTG2, CACTIN, CAMK1D, CAMK1G, CARD8, CASK, CBFB, CCDC59, CCND1, CD34, CD36, CD40, CDCA4, CDCA7L, CDK1, CDK5, CDK9, CDKN2A, CDYL, CEBPA, CEBPB, CEBPD, CEBPE, CEP162, CERS2, CFLAR, CHD4, CHP1, CITED2, CLU, CMIP, CMKLR1, COMMD6, CREB1, CREB3, CREB3L1, CREB3L2, CREB3L3, CREB3L4, CREB5, CREBBP, CREBRF, CREM, CRY1, CRY2, CSRNP1, CTBP1, CTCF, CTDP1, CTNNB1, CUX1, CYTL1, DAB2IP, DACT1, DAP, DBP, DBX1, DDIT3, DDR2, DDX3X, DEAF1, DEDD, DHX9, DIDO1, DLX2, DLX4, DMRT1, DMRT2, DOT1L, DRGX, DROSHA, DYRK2, E2F1, E2F3, EBF1, EBF3, EDA2R, EDEM2, EEF1A1, EGR1, ELF1, ELF2, ELF4, ELK3, ELOA, EMX2, EN1, ENC1, ENO1, ENPP2, EPAS1, ESR1, ESRRA, ETHE1, ETS1, ETS2, ETV1, ETV4, ETV6, FBXW7, FHL2, FLNA, FOS, FOSB, FOSL2, FOXD1, FOXD3, FOXF1, FOXF2, FOXJ2, FOXJ3, FOXK1, FOXK2, FOXL1, FOXN2, FOXO3, FOXO6, FOXP1, FOXP2, FOXP4, FOXQ1, FOXS1, FZD1, FZD2, FZD4, FZD6, GABPB1, GAS6, GAS7, GATAD2A, GBX2, GLI2, GLI3, GLI4, GLIS2, GLIS3, GPBP1, GPX3, GREM1, GRHL1, GRHL3, GSK3B, GTF2A1, GTF2E2, GTF2H1, GTF2IRD1, GTF3A, GTF3C1, HAND2, HCFC1, HDAC2, HDAC4, HDAC5, HDAC7, HDAC9, HES1, HES4, HEYL, HIC1, HIF1A, HIPK2, HIVEP1, HIVEP2, HLX, HMG20A, HMGA1, HMGA2, HMOX1, HNRNPK, HOXA1, HOXA10, HOXA3, HOXB1, HOXB2, HOXB4, HOXB7, HOXC10, HOXC13, HOXC4, HOXC9, HOXD4, HRAS, HSF1, HSF2, HTT, ID1, ID2, ID3, IFI16, IKBKB, IL16, IL6, IRAG1, IRAK1, IRF1, IRF2, IRF4, IRX1, IRX3, IRX5, IRX6, IVNS1ABP, JAZF1, JDP2, JMY, JUN, JUNB, JUND, KAT2B, KAT5, KAT6A, KAT6B, KDM3A, KDM5B, KLF10, KLF11, KLF13, KLF14, KLF16, KLF2, KLF3, KLF4, KLF6, KLF7, KLF9, LBX2, LCOR, LDB1, LDB2, LHX2, LMO2, LMO4, LMX1B, LZTR1, MACROH2A1, MAF, MAFB, MAFF, MAFG, MAFK, MAMSTR, MAP3K10, MAPK10, MAPK11, MAPK3, MAPK7, MAX, MAZ, MDFIC, MDM2, MECP2, MED13, MED24, MEF2C, MEF2D, MEIS1, MEIS2, MEOX2, MESP2, MET, MID1, MKX, MMP14, MNT, MORF4L2, MRPL36, MRTFA, MRTFB, MSC, MSRB2, MTDH, MYC, NAB1, NACC2, NCOA6, NFAT5, NFATC1, NFATC2, NFATC3, NFATC4, NFE2L1, NFE2L2, NFE2L3, NFIA, NFIB, NFIC, NFIL3, NFIX, NFKB1, NFKB2, NFKBIA, NFKBID, NFKBIE, NFKBIZ, NFX1, NFYA, NFYC, NGF, NOCT, NOD1, NOD2, NOTCH1, NOTCH2, NPAS1, NPAS2, NPM1, NR1D1, NR2C1, NR2C2, NR2F2, NR2F6, NR3C1, NR3C2, NR4A2, NR4A3, NR5A2, NR6A1, ORAI1, ORC6, OSR1, OTX1, PATZ1, PAX6, PAX8, PBX1, PBX3, PBX4, PCGF2, PDGFC, PELI1, PER1, PER2, PGR, PHC2, PHF1, PHF20, PIAS1, PIAS4, PIM1, PITX1, PITX2, PITX3, PKD1, PKNOX1, PLPP3, PMF1, POLR2A, PPARA, PPARGC1A, PPP1R13L, PRCC, PRDM1, PRDM5, PRKAA1, PRKCA, PRKCE, PRKCQ, PRKD1, PRMT2, PRNP, PRRX1, PRRX2, PSMA6, PSMA7, PSMD9, PTCH1, PTEN, PTGIS, PTHLH, PTTG1, PTTG1IP, RAB23, RAD23B, RAF1, RARA, RARG, RASSF1, RBFOX2, RBPJ, RCOR1, RCOR2, RELA, RELB, RELT, RERE, REST, RFX8, RGCC, RIPK1, RIPK2, RNF31, RORA, RPS6KA5, RREB1, RUNX1T1, RXRA, SALL1, SATB2, SCMH1, SDCBP, SGK1, SHOX2, SIAH1, SIM1, SIN3A, SIRT1, SIX2, SIX3, SIX5, SKOR1, SLC2A4RG, SMAD2, SMAD3, SMAD4, SMAD6, SMAD7, SNAI1, SNAI2, SNAPC2, SOST, SOX12, SOX4, SOX6, SOX9, SP1, SP100, SP2, SP3, SPEN, SRCAP, SREBF1, SREBF2, SRF, SRI, STAT3, STAT4, STAT5B, STAT6, STK4, STRN3, SUB1, SUFU, SUPT3H, TAB2, TACC1, TAF12, TAF1C, TAF4, TAF6L, TAX1BP1, TBK1, TBL1X, TBX15, TBX18, TBX2, TBX3, TBX5, TCEA2, TCEAL1, TCF25, TCF4, TCF7L1, TCF7L2, TEAD1, TEAD2, TEAD3, TEF, TFAM, TFAP2A, TFAP2C, TFB1M, TFCP2, TFE3, TGFB1, TGFBR3, TGIF1, THBS1, THBS4, THRB, TICAM1, TLE4, TLR4, TLR9, TNFAIP3, TNFSF13B, TNFSF18, TNFSF4, TP63, TRADD, TRAF1, TRAF2, TRAF3, TRERF1, TRIB1, TRIB2, TRIM25, TRIM29, TRIM32, TRIM38, TRIM62, TRIM8, TRPS1, TSC22D2, TSC22D3, TSHZ1, TSHZ3, TTC8, TULP4, TUT4, TWIST1, TWIST2, TXN, UBC, UBE2V1, UBTF, USF2, VDR, VEZF1, WNT5A, WWOX, WWP2, WWTR1, XBP1, XPO1, YAF2, YAP1, YBX1, YEATS4, YWHAZ, YY1, ZBED6, ZBTB17, ZBTB20, ZBTB25, ZBTB35, ZBTB38, ZC3H12A, ZEB1, ZEB2, ZFAT, ZFHX3, ZFP36L1, ZFP36L2, ZFPM1, ZGPAT, ZHX1, ZHX2, ZKSCAN5, ZMYND8, ZNF217, ZNF225, ZNF263, ZNF274, ZNF280D, ZNF281, ZNF302, ZNF367, ZNF384, ZNF396, ZNF398, ZNF423, ZNF436, ZNF438, ZNF521, ZNF585B, ZNF622, ZNF628, ZNF668, ZNF696, ZNF699, ZNF75D, ZNF789, ZNF83, ZRANB2, ZXDC
